Paper: PMC11504050
Source: Rummagene, which extracts columns of genes from supplementary tables. Genes are given as human symbols even where the study used another organism, and not in the table's order.

Column: antioxidants-13-01185.nxml-Table_1-Genes
Genes (8): BCL2, HSD3B1, HSD17B1, SOD1, STAR, CAT, CYP19A1, CCNB1
